Paper: PMC12427465
Gene lists read by software from the paper's tables and supplementary files (Rummagene). Names were converted to human gene symbols, whatever the organism studied; row order is not kept.

Column: animals-15-02629.nxml-Table_2-Source_Gene
Genes (16): ADAMTS5, ARL13B, COL15A1, COL3A1, CTNND1, DKK3, DOCK7, FTO, HADH, ISM1, KCTD9, KRT77, POSTN, SEMA3C, TGFBR3, ZNF114
